Paper: PMC7851112
Source: Rummagene, which extracts columns of genes from supplementary tables. Genes are given as human symbols even where the study used another organism, and not in the table's order.

Column: mmc1.xlsx-Table_S3-Supplementary_Table_S3
Genes (658): NRN1, ANKRD35, CEMIP, ATG9B, USP43, ALDH3A1, H4C15, DLG5, PIK3C2B, IRX1, VAT1, TMEM220, NRXN2, PDGFD, CFAP92, GOLGA8R, DYSF, IRX3, IGLL5, SDC3, LDB2, CELSR1, SEMA4C, TMEM8B, ATP2B2, LPAR3, RYK, HMX2, QPCT, PDE1A, NUDT4, PSAT1, MYBPC2, KLRG2, PRTN3, FBXL16, TPO, SLC9A5, NLGN4Y, UTP4, BLVRA, ADM2, FGF18, TBC1D30, APLP1, PRSS12, JPH1, OCA2, EGLN1, ULBP2, LY9, DMPK, MYO18B, LONRF2, COX8C, ENDOU, H2AJ, SLC10A6, AGAP3, CCL2, ZNF69, PDGFRB, HAS3, MINK1, ITIH3, FSD1, SPDYE9, PPP1R1B, SYTL4, ELOA, TMEM59L, ADAMTS15, BIVM, MRGPRX2, KCNJ12, CLEC10A, GRPEL1, TNFSF11, DIO3, HOXA2, GAD1, PALS2, COL9A3, CXCL3, TEC, MAGEF1, SHTN1, CD2AP, RUFY3, RMDN2, GALM, SIDT1, MB21D2, TAL1, HOXA1, LDAF1, FAM174A, RTL8A, JMY, ERBB2, ACADS, KIRREL2, AK5, SLC6A6, BAG3, DCHS1, MT1G, HOXA10, AFF1, ANKRD62, NOTCH3, SLC8A1, OPLAH, EXT1, IL2RA, LYRM9, ECE1, PKP3, CD52, FAM171A1, CCDC78, RAB3A, HOXA11, HBG1, PRDM8, ANKS6, ITPR3, NMRK1, WFS1, H6PD, PKM, BCL9, TTLL2, CD244, RAB39B, SEPTIN4, PLCB1, BMP2, SPIN4, VEGFA, ALPK3, TFAP2A, FOXD4L5, ENC1, HSP90AB1, BMPR2, CCND1, SAMD4A, STX1A, FKBP6, PTX4, CPNE7, PROM1, ITPRIPL2, CHRNA9, CCNA1, C3orf52, DEF8, HYI, PECR, KCNH4, EFEMP1, HOXA13, CASKIN1, SYT17, CFAP46, VENTX, HRG, F2RL3, H2BC17, IRX5, FAM169A, CHRNA3, ADAM19, MT1E, FGF7, COL27A1, ZNF610, ISG15, SIT1, ARID5B, DAPK1, HLA-DMA, OAS3, ZNF223, MYOM2, DES, LTC4S, STEAP4, PPM1H, ATAD3C, IFI27, SMAD9, DNAAF9, MAP7, EFEMP2, KCNK5, TMPRSS6, EVA1B, OSCAR, ARL4C, ANO2, TRIM73, FGD2, SH2D4B, FCRLA, HOXA4, SLC9A9, FRMD4A, CGREF1, PAPPA, HSPA6, SERPING1, IL7, PINX1, HLA-DRB1, PDX1, CLEC14A, ASIC1, CFAP119, KCNS3, FKBP4, IL22RA2, HOMER1, SLC17A7, TNFSF4, IRF8, TPPP, ZNF43, ZFP28, UBXN10, TUFT1, ITGA6, UACA, CCN3, B4GALT6, SPSB4, ATP8B4, PRXL2A, PNMT, PLA2G2C, ERMP1, CRYM, ADAMTS10, SYCP2, PEA15, AMPD3, TNF, SEZ6L, ESPNL, MS4A6A, PRL, PIK3C2G, ADARB1, TNFRSF10D, SLC25A42, TPBG, SNX24, PDE6G, SRPRB, ONECUT2, ABCF1, ZNF846, PPIAL4G, ULBP1, CRAMP1, NCS1, H3C15, TNFRSF10A, FOXI1, IFI44L, LIMS1, PWWP2B, ST7, HMX3, RNF212, IFIT3, PRSS27, PODN, HEY2, AXIN2, NUCB2, CACHD1, ZNF831, CAMSAP3, XKR4, SPP1, SCCPDH, ULBP3, UNC79, AKR1C3, KCNG1, SCN4A, FOXC1, PPM1E, H2AC21, CTNNBIP1, TMEM156, TSPAN12, MYL5, PDE4DIP, BRME1, FSTL4, VDR, GOLGA8N, TBC1D24, PPP1CC, OXCT2, BNC2, SLC2A14, RPS6KL1, HAGHL, OR2B6, SMIM1, ARHGAP39, LMTK1, MPP7, PACSIN1, GAS6, A2M, TEKT3, GNAI1, CD44, RGPD2, PLPP7, EGFL8, DCAF4, IFI6, URB2, FFAR3, F13A1, MSGN1, PRDX4, ARHGEF17, IGFBP7, FTCDNL1, KCNK10, HBA2, C17orf67, FBP1, ZNF821, SINHCAF, HOXA9, LARGE1, MT1X, CECR2, CTHRC1, SLC16A10, RGL1, H2BC18, SPDYE17, HSDL1, MXI1, NANOS3, TMEM125, DGAT2, IRGM, LTB, ACP5, NDRG4, EFCC1, ANKRD28, FASN, REN, ASPNAT, NLRC5, PTPRN2, GM2A, TCL1B, LST1, THSD7A, PCDH18, RGS12, SNRPN, DIPK1C, STUM, SLC6A13, TPM1, RTL8C, RHOBTB1, HRC, H4C9, CRPPA, SCN5A, PEAR1, ARHGEF25, DMWD, LRP6, AKR1C1, TADA2B, KLHL4, SMO, TMC4, SIX2, HOXA5, IGFBP4, LRFN4, STYK1, RGS10, PRR5L, CCDC74A, GTF2IRD2, TENM3, THSD1, TRIM74, ZNF804A, ZC2HC1A, NPM2, BMPR1B, TNFSF13B, HAP1, CD96, NEURL1B, MREG, SLC16A9, THSD4, NPTX2, ASB10, PCDHB2, CACNA2D2, OR5AN1, ZNF503, NKIRAS1, CAPG, SERPINE1, ZNF836, NKX3-1, EPB41L1, ELOVL2, LSMEM1, ARHGAP32, DTNB, DEPDC7, HOXA3, DAGLA, GRK5, ITPR1, PADI2, PALLD, TTC28, H3C14, GYPA, VAT1L, C12orf76, SUPT3H, DLX1, SYTL2, GAREM2, VLDLR, QPRT, CPNE8, UBE2E3, RSAD2, MYB, SMIM45, PLCB4, IL12RB2, TSKS, HHLA2, ACVR2B, CEMIP2, ME1, SYNM, SGTB, RCAN3, PDGFC, DESI1, NUDT14, GOLGA8M, FZD3, FLT4, IKZF3, LTA4H, PGA5, FGF17, CCN2, STING1, APP, SIGLEC9, GZMA, CLCN2, PGAM1, ZDHHC11B, BDNF, EFNB2, ARPP21, H2BC21, SHROOM3, PPA1, MYCL, STIM2, IQSEC3, BMP8B, PNMA8A, CDC42BPB, PRICKLE2, CSMD1, SLCO5A1, ROBO3, PLA2G2F, GATM, ZNF512B, TENT5A, SPATS2, ROBO4, TNFRSF13C, CD40, SCAND3, C4orf36, SLC5A2, ZNF385C, ACSM4, KCNK9, XKR3, SLC39A14, LRRC24, KIRREL1, DDO, ITGB7, FSTL1, RGS9BP, H2BC11, BEX4, KCNQ4, ZNF827, OR2B2, PHACTR3, OAT, GALNT12, B4GALNT1, TPTE, H3C8, ALK, TENM4, SLC2A13, TPD52, MAPK13, RAB40B, PARP3, SLC16A1, PTCH1, NR3C2, CDC42EP2, ROPN1L, PLEKHN1, IGFBP2, RANBP3L, GNAZ, MEX3A, RND1, FAM89A, MARK1, FRMD4B, HRK, SMPDL3A, APBB3, GSDME, AZIN2, BRINP2, UQCC2, NKAIN3, KLK1, DPYSL3, CACNA1A, HNRNPLL, ANGPT1, LGR5, PARP8, C17orf107, COL24A1, CPVL, BATF3, ITGA4, MYCN, CETP, RIMS3, RHCG, CHRNA5, SHROOM4, MGLL, KCNQ2, SEMA4D, KLHL6, ARHGAP10, ARHGEF11, CAT, ELFN1, SPDYE8, HTR1F, RAG2, PLEKHA5, PABPC4L, DYDC2, CALB1, IQSEC1, SOBP, FLNC, TMC8, NAXD, ATP9A, PTPN14, ZNF300, HOXA6, PRAM1, IQCN, PCDHB15, TMEM176B, TEAD4, NTN3, CYP19A1, MAP3K21, ZNF608, PGA4, SLC25A27, VDAC1, VOPP1, NLE1, ENDOV, PI16, MCOLN2, CNR2, SLC35A4, PNMA8B, PTPRK, CDK18, SLC22A16, SPINK2, ZBED2, ADAMTSL1, CMPK2, NADK, RTN4RL1, H2BC12L, FGFR3, SLITRK4, NCKAP5, SIX5, H3C13, CSRP2, MVB12B, PHACTR1, MYBPH, TMEM170B, MYO1C, CARMIL3, RAB37, HOXA7, CNKSR2, ADGRD1, PREX1, BSPRY, SPN, FBLN2, CFAP52, ZNF595, DNAJA4, CTIF, ZSCAN18

Column: mmc1.xlsx-Table_S3-Unnamed_7
Genes (676): KCNJ12, ITPRIPL2, CHN2, SEZ6L, RTL8C, B4GALT6, NRN1, A2M, CHRNA3, DPYSL3, PINX1, IFI27, NOTCH3, XKR3, COL9A3, RTN4RL1, TPM1, JMY, HAS3, KLRG2, HOXA11, HLA-DPA1, EFEMP1, LDB2, HLA-DQB1, ENC1, MSGN1, ARID5B, TCL1B, CFAP52, HLA-DQA1, SIT1, FOXC1, PRICKLE2, HLA-DRB1, PLCB4, THSD4, UACA, HRG, SEMA4C, TPPP, MYL5, SEPTIN4, MAP7, BAG3, HSP90AB1, ELOA, VLDLR, TMEM8B, BMP2, PPP1R1B, ITGB7, XKR4, CCN2, PWWP2B, IGFBP2, ZNF831, SYTL2, CLEC14A, GRPEL1, FLT4, C17orf67, AXIN2, HOXA9, CTIF, AZIN2, ULBP2, PRR5L, ASIC1, CAMSAP3, AGAP3, RANBP3L, PLEKHN1, C4orf36, APP, PAPPA, SERPING1, DCAF4, SMIM1, BCL9, SHROOM4, SCN5A, CCDC78, APLP1, PECR, RYK, EPB41L1, GM2A, PPIAL4G, LILRA4, PTX4, ELFN1, CALB1, KLHL6, ZNF223, TMEM156, SLC25A27, UBXN10, DCHS1, HOXA6, SIX2, OAT, GALM, CLEC10A, TNFSF11, BRME1, VENTX, CPNE8, NRXN2, PRTN3, RGS10, CPVL, C12orf76, CRYM, ROBO3, PRSS27, ITIH3, H4C9, ASB10, MPP7, LMTK1, DLX1, DAPK1, GZMA, TTLL2, PHACTR1, GOLGA8R, EXT1, FGF17, TPTE, PNMA8A, HLA-DRA, DLG5, CGREF1, REN, KCNK10, MAP3K21, ANKRD28, EGFL8, CNKSR2, FBLN2, SINHCAF, MAPK13, VDR, FBP1, ENDOV, CD40, TMC8, SMPDL3A, OR2B6, PCDHB2, PIK3C2G, PLA2G2C, PACSIN1, SLC2A13, PGA4, SRPRB, LST1, HOXA3, HLA-DRB4, PRDX4, TEC, PLCH2, AFF1, IGFBP7, NUDT14, SHROOM3, NPM2, H2BC12L, UTP4, CSRP2, NTN3, H2BC21, IFI44L, H2BC18, CACNA2D2, H3C15, STYK1, SNRPN, NMRK1, ZNF836, FBXL16, TBC1D30, MYBPH, KCNG1, TBC1D24, LAIR2, HOXA2, IKZF3, TENM4, DMWD, CPNE7, OCA2, CD44, MYCN, TENM3, ITPR3, FFAR3, ZNF610, SLC8A1, SGTB, NLGN4Y, CYP19A1, MYO1C, SLC16A1, SLCO5A1, KCNQ2, TPD52, PDGFD, IGFBP4, STIM2, H3C14, ELOVL2, PCDH18, RMDN2, EVA1B, EGLN1, PRAM1, NANOS3, DMPK, H3C8, IRF8, PRSS12, SH2D4B, HMX2, DYDC2, SEMA4D, HOXA5, IL7, SLC6A6, GRK5, NEURL1B, RUFY3, ACADS, FAM174A, TENT5A, ACP5, FLNC, FRMD4B, CCDC74A, FKBP4, RGPD2, ME1, KLK1, LARGE1, ACSM4, F13A1, ZBED2, SYT17, LRP6, MCOLN2, ZSCAN18, PADI2, FAM89A, PABPC4L, STING1, RPS6KL1, HRC, KCNK5, SCCPDH, MYO18B, VOPP1, OPLAH, AKR1C1, HYI, ACVR2B, COX8C, ZFP28, OSCAR, CXCL3, BNC2, MT1E, PPM1E, NUCB2, GTF2IRD2, PRXL2A, STUM, IL2RA, JPH1, CFAP92, BRINP2, NKX3-1, ZNF385C, SLC10A6, ARHGEF17, DDO, GATM, CTNNBIP1, RHOBTB1, MB21D2, LY9, FTCDNL1, HTR1F, PNMT, BATF3, NCS1, RAB40B, IL12RB2, FGD2, FCRLA, ANO2, FAM169A, PLCB1, ULBP3, CACHD1, TEKT3, ESPNL, DNAAF9, C17orf107, SMAD9, IQCN, WFS1, PLPP7, AMPD3, ECE1, TNF, RHCG, CD96, VAT1L, BMP8B, NLE1, H2BC11, CEMIP, TEAD4, TSKS, OAS3, LY6E, KCNQ4, TMEM176B, ALPK3, STX1A, PKM, PLA2G2F, MINK1, LTB, ZDHHC11B, LYRM9, SMO, FOXD4L5, PPA1, ITPR1, EFNB2, DEF8, RTL8A, ALDH3A1, RGL1, ONECUT2, CCN3, CAPG, RNF212, SNX24, CARMIL3, ARHGAP32, LRRC24, B4GALNT1, CD2AP, SLC6A13, ROPN1L, TMEM125, HSPA6, SLC5A2, ZNF595, HLA-A, TTC28, IER3, SMIM45, CSMD1, HAP1, PDE1A, LILRB1, GALNT12, USP43, FGF18, FZD3, MVB12B, SPSB4, SHTN1, ARHGAP10, GSDME, SOBP, PGA5, ANKS6, MYOM2, SIGLEC9, PNMA8B, TMEM170B, CEMIP2, PPM1H, RAB39B, UNC79, ARHGEF25, ROBO4, HOXA13, COL27A1, MTMR10, FKBP6, ATAD3C, ANKRD62, QPRT, ZNF69, FOXI1, HBA2, FAM171A1, TPO, CACNA1A, ARHGAP39, KIRREL2, CNR2, PHACTR3, CFD, ALK, PARP3, PDGFC, BIVM, NDRG4, RND1, BMPR1B, GAREM2, VEGFA, CLCN2, FSTL4, VDAC1, PRL, DIO3, SLC25A42, SLC9A9, PSAT1, HHLA2, ATP9A, NLRC5, GAD1, DESI1, CDC42EP2, LTA4H, PDX1, GOLGA8N, LDAF1, KCNH4, RGS9BP, MT1G, PEAR1, FASN, SYNM, IFIT3, ADM2, CD52, BSPRY, ERBB2, CCND1, DGAT2, FSD1, HOXA1, PROM1, PDGFRB, TMEM59L, PARP8, CELSR1, SAMD4A, PPP1CC, HEY2, GAS6, NCKAP5, BDNF, KCNS3, CAT, TNFSF13B, SPATS2, PRDM8, MS4A6A, ZNF821, F2RL3, MYB, ZNF827, CDK18, HNRNPLL, IRX1, LILRB2, CECR2, TNFRSF10A, SDC3, CCL2, HOMER1, TADA2B, SLC16A9, COL24A1, CFAP119, AKR1C3, LGR5, CHRNA5, TUFT1, HBG1, PDE6G, OR2B2, HRK, MGLL, ATF6B, UPK3B, ABCF1, PGAM1, MARK1, LTC4S, TMEM220, MREG, IRX5, SCAND3, MXI1, H4C15, HSDL1, THSD7A, PCDHB15, SLC22A16, CETP, ANKRD35, SYTL4, PIK3C2B, SIX5, DNAJA4, CRAMP1, GNAZ, ATG9B, PTPRN2, RGS12, IGLL5, TPBG, STEAP4, TNFRSF10D, PODN, KLHL4, SLC17A7, QPCT, ADGRD1, PEA15, APBB3, HMX3, OXCT2, PLEKHA5, SUPT3H, ZNF846, SYCP2, ISG15, OR5AN1, FSTL1, DTNB, SPP1, ADAM19, SERPINE1, C3orf52, ERMP1, FGF7, RIMS3, IQSEC3, NKIRAS1, ANGPT1, SLITRK4, PDE4DIP, ADAMTS15, BLVRA, ATP8B4, NADK, MYBPC2, ZNF503, EFCC1, LPAR3, ARHGEF11, VAT1, NUDT4, ADARB1, CMPK2, TMPRSS6, DAGLA, RCAN3, MYCL, AK5, KCNK9, SIDT1, ENDOU, UQCC2, HOXA7, LY6G5B, ZNF300, H6PD, ULBP1, IQSEC1, RAB37, BEX4, ADAMTSL1, SPN, ZNF512B, MAPT, TRIM73, ARL4C, PLA2G10, CASKIN1, ZNF43, CD244, IRGM, NAXD, LONRF2, ST7, IFI6, PALLD, H3C13, IRX3, URB2, DYSF, PI16, TMC4, RAB3A, LIMS1, ADAMTS10, FRMD4A, DEPDC7, GOLGA8M, SLC35A4, GNAI1, ITGA6, HOXA10, RAG2, THSD1, CDC42BPB, SPIN4, SPINK2, FGFR3, ASPNAT, MRGPRX2, NKAIN3, KIRREL1, CRPPA, H2AC21, MT1X, SLC16A10, SLC2A14, HAGHL, DIPK1C, ZNF804A, UBE2E3, CCNA1, SLC9A5, SLC39A14, LSMEM1, RSAD2, DES, H2AJ, PKP3, IL22RA2, HLA-DMA, MEX3A, NR3C2, PTPN14, HOXA4, TFAP2A, LRFN4, ZC2HC1A, ZNF608, ATP2B2, TSPAN12, GYPA, TAL1, CFAP46, CTHRC1, PTPRK, BMPR2, NPTX2, PREX1, EFEMP2, SPDYE17, MAGEF1, CHRNA9, ITGA4, TNFSF4, TNFRSF13C, SCN4A, PTCH1, TRIM74, H2BC17, ARPP21

Column: mmc1.xlsx-Table_S4-Supplementary_Table_S4
Genes (151): ZNF821, HOMER1, LDB2, SPATS2, MCOLN2, FSTL4, LARGE1, TNFRSF13C, PI16, PACSIN1, ACVR2B, GNAI1, PRDX4, SGTB, PKM, NUDT14, GSDME, SLC8A1, OXCT2, CPVL, SOBP, GAREM2, CCND1, IRX1, ABCF1, C17orf107, ULBP3, RANBP3L, MSGN1, RAB3A, SPP1, SLC2A13, LILRB1, KCNS3, MAP3K21, KCNJ12, RTL8A, SLC9A9, DAGLA, NLRC5, MYBPH, SMO, ZNF595, DMWD, KCNG1, SLC16A10, PGAM1, TFAP2A, CHN2, PEAR1, AK5, PNMT, WFS1, RMDN2, BMP2, PEA15, RGL1, KCNQ2, PPP1CC, UACA, PPA1, PRXL2A, TEAD4, DESI1, SCN5A, MARK1, IGLL5, ERBB2, ONECUT2, BAG3, ITGA6, MEX3A, COL27A1, HAP1, EFNB2, B4GALNT1, ATP2B2, NLE1, BATF3, FASN, BMPR2, SH2D4B, DES, MT1X, SIT1, RGS10, VDAC1, KIRREL1, CRYM, CNR2, TENM3, LILRA4, PPP1R1B, APP, ARHGAP32, DIO3, ITGB7, CHRNA5, IRF8, PDGFRB, PINX1, ULBP1, EFEMP1, DMPK, TPO, ADAM19, CHRNA3, RPS6KL1, HSP90AB1, IGFBP4, SLC39A14, LTA4H, SLC16A1, KIRREL2, BCL9, GRPEL1, URB2, LDAF1, ELFN1, SYNM, HEY2, FCRLA, VEGFA, PREX1, SEMA4C, CTIF, NCS1, ARHGEF25, NADK, CPNE7, FBLN2, UQCC2, MYBPC2, TPD52, NRN1, TNFRSF10D, MAPK13, SRPRB, NUDT4, JMY, ITPR3, PSAT1, FAM89A, HLA-DPA1, SIX5, UTP4, PDGFD, PECR, CARMIL3, ENC1, DLG5

Column: mmc1.xlsx-Table_S4-Unnamed_1
Genes (185): EVA1B, OR5AN1, DCHS1, PLEKHA5, SERPINE1, MYOM2, NUCB2, GATM, CD44, C12orf76, RAB40B, IGFBP7, STYK1, SHROOM3, CFAP92, TEC, MAP7, RAB37, ADAMTS10, OAS3, SCCPDH, ZNF503, SLC16A9, C17orf67, TMEM8B, NPTX2, HYI, DPYSL3, CRAMP1, FGF17, SPINK2, PARP8, PRL, ATAD3C, H3C15, SHROOM4, PNMA8A, ANKRD62, ZNF836, ZNF223, XKR3, PTCH1, IL12RB2, NPM2, TRIM73, ANKRD28, HOXA7, RUFY3, IL7, DYDC2, CCDC74A, NRXN2, TMEM220, BDNF, TTLL2, LONRF2, PNMA8B, CSRP2, VAT1L, B4GALT6, RCAN3, LGR5, IQCN, CMPK2, ERMP1, CALB1, HOXA4, DEPDC7, CD96, DNAAF9, CAPG, SPN, SLC10A6, SLC2A14, CCN2, XKR4, PDGFC, GTF2IRD2, NANOS3, VAT1, ASPNAT, FKBP6, HRG, HOXA2, USP43, HMX2, TTC28, H3C13, MVB12B, PRSS27, RSAD2, NMRK1, NCKAP5, EFCC1, SPDYE17, AFF1, SNX24, ZSCAN18, H6PD, MGLL, ARPP21, RGS9BP, GOLGA8M, HLA-A, HTR1F, MPP7, FTCDNL1, MYL5, PLCB4, SLC6A13, TNFSF4, ATP8B4, COL24A1, TPTE, HOXA11, PALLD, NTN3, LIMS1, MAGEF1, SNRPN, UPK3B, HOXA6, ZNF300, IFIT3, ZBED2, HMX3, NKIRAS1, H4C15, H3C14, SLC25A42, TBC1D30, IRX5, SPSB4, HOXA10, TNFSF13B, ZNF69, H4C9, LPAR3, TBC1D24, SPIN4, CAT, PRSS12, BMPR1B, GOLGA8R, H2BC21, CSMD1, HOXA9, VLDLR, TRIM74, ANGPT1, MYB, PLCB1, LYRM9, ROPN1L, CFAP52, SLC5A2, UNC79, IFI27, HOXA3, CFAP119, ITGA4, ZNF385C, IRGM, STX1A, PDE4DIP, PTPN14, IRX3, FBXL16, HOXA5, GOLGA8N, ENDOV, PABPC4L, PROM1, RHOBTB1, C4orf36, EFEMP2, SUPT3H, FRMD4A, THSD4, TENT5A, SYCP2, H2BC18, COX8C, CPNE8, H2AJ
